Gene lists read by software from the paper's tables and supplementary files (Rummagene). Names were converted to human gene symbols, whatever the organism studied; row order is not kept.

Genes (51): ELF5, TRAPPC13, KAT7, CCHCR1, LMNA, MUC5B, FBRSL1, CLEC1A, TYK2, MGAT1, KANSL1, ME3, TFAM, NCF4, FOXD2, CIB4, COL14A1, SFTPD, SLC12A7, CDH8, NSF, TMEM65, ATP11A, HLA-DRA, IFNAR2, BCL11A, MYO1C, TMPRSS2, NR1H2, NKAIN3, SPEF2, CRHR1, SLC22A31, THBS3, ESS2, DPP9, HLA-DPB1, SBSPON, OAS1, ABO, PLEKHS1, LRP1, OAS3, UTRN, FOXI3, LZTFL1, TMEM14B, PTPRT, SEC61G, DLX4, ANKRD30BL
Column: pgen.1010113.s007.xlsx-S7_Table-Unnamed_4; pgen.1010113.s005.xlsx-S5_Table-Unnamed_4; pgen.1010113.s004.xlsx-S4_Table-Unnamed_4; pgen.1010113.s006.xlsx-S6_Table-Unnamed_4
Caption: All ancestry specific PheWAS results are available in supplementary tables (S4, S5, S6, and **S7**)  Summary statistics from ASN ancestry PheWAS of lead SNPs identified from critical ill and hospitalized COVID-19 GWAS.(XLSX)  Click here for additional data file

Genes (10): TYK2, NSF, HLA-DPB1, CCHCR1, HLA-DRA, MUC5B, LMNA, KANSL1, ABO, CRHR1
Column: pgen.1010113.s008.xlsx-S8_Table-Unnamed_2
Caption: the overall meta-analysis with few associations unique to a specific ancestry (Fig 3 and **S8 Table**)  Ancestry specific comparison of PheWAS results.(XLSX)  Click here for additional data file

Genes (30): CLEC1A, NR1H2, MGAT1, KANSL1, PLEKHS1, LRP1, CCHCR1, ELF5, THBS3, BCL11A, ESS2, COL14A1, TRAPPC13, SBSPON, IFNAR2, FBRSL1, TYK2, KAT7, MUC5B, HLA-DPB1, SLC12A7, LZTFL1, NCF4, SLC22A31, OAS1, SEC61G, TFAM, ABO, NSF, DPP9
Column: pgen.1010113.s002.xlsx-S2_Table-Unnamed_4
Caption: or reduced risk for a condition by 10%, with complete PheWAS results provided in **S2**  Meta-analysis summary statistics from PheWAS of 35 lead SNPs identified from critical ill COVID GWAS.(XLSX)  Click here for additional data file

Genes (34): OAS3, LZTFL1, SPEF2, IFNAR2, HLA-DRA, THBS3, CDH8, CCHCR1, NKAIN3, SLC22A31, MYO1C, LMNA, DPP9, BCL11A, FOXD2, NR1H2, ANKRD30BL, UTRN, TMEM14B, DLX4, MUC5B, TMPRSS2, ELF5, ABO, ME3, CIB4, TYK2, ATP11A, FOXI3, CRHR1, FBRSL1, SFTPD, PTPRT, TMEM65
Column: pgen.1010113.s003.xlsx-S3_Table-Unnamed_4
Caption: risk for a condition by 10%, with complete PheWAS results provided in S2 and **S3**  Meta-analysis summary statistics from PheWAS of 42 lead SNPs identified from Hospitalized COVID GWAS.(XLSX)  Click here for additional data file

Paper: PMC9049369
